Gene lists read by software from the paper's tables and supplementary files (Rummagene). Names were converted to human gene symbols, whatever the organism studied; row order is not kept.

Genes (8): PMS2, MLH3, MSH2, BRCA1, HPRT1, XPA, DNMT1, MLH1
Column: v1.xml-Table_1-Unnamed_0

Paper: PMC3671857
